Source: Rummagene, which extracts columns of genes from supplementary tables. Genes are given as human symbols even where the study used another organism, and not in the table's order.

Genes (2390): A4GALT, AAAS, AAMDC, AARS2, AASDHPPT, AATF, ABCA10, ABCA7, ABCC3, ABCC4, ABCD4, ABCE1, ABCF1, ABCF2, ABCG1, ABHD10, ABHD12, ABHD3, ABHD4, ABI1, ABI2, ABL2, ABTB2, ACAA2, ACAD8, ACAD9, ACADM, ACADS, ACADVL, ACBD3, ACBD6, ACOT11, ACOT13, ACOT7, ACP5, ACTL6A, ACTN1, ACTR1B, ACY1, ADAM19, ADAM8, ADAP1, ADAR, ADAT3, ADCY1, ADCY3, ADCY6, ADIPOR2, ADIRF, ADM2, AFG3L2, AGK, AGPAT2, AGPAT5, AHCTF1, AHDC1, AHSA1, AIFM1, AIRIM, AJM1, AK1, AKAP17A, AKNA, AKR1C3, AKR7A2, AKR7L, ALDH1B1, ALDH2, ALDH4A1, ALDOC, ALG1, ALG10, ALG3, ALOX15B, ALOX5, ALS2CL, ALYREF, AMER1, AMIGO2, AMN, AMPD3, ANAPC1, ANAPC4, ANAPC5, ANAPC7, ANGEL1, ANGEL2, ANKEF1, ANKFY1, ANKRD22, ANKRD28, ANKRD40CL, ANKRD52, ANKRD9, ANKS6, ANO8, ANO9, ANP32A, ANXA1, ANXA7, AOAH, AP1S1, AP3M1, APEH, API5, APOO, AQP11, AQP12B, AQP7, AQR, ARF5, ARFGAP1, ARFGAP3, ARFGEF1, ARHGAP12, ARHGAP26, ARHGAP27, ARHGDIG, ARHGEF10L, ARHGEF16, ARHGEF18, ARHGEF2, ARHGEF26, ARID3A, ARL13B, ARL14, ARL4A, ARL6, ARL6IP5, ARLN, ARPC2, ARRDC1, ARRDC4, ARSA, ARSJ, ASAP2, ASF1B, ASH2L, ASPH, ASRGL1, ASXL1, ASXL2, ATAD2, ATAD3A, ATAD5, ATF4, ATG101, ATG16L1, ATIC, ATOSB, ATP1B1, ATP2B4, ATP5IF1, ATP5MC1, ATP6V0E2, ATP6V1C1, ATPSCKMT, ATR, AUNIP, AZGP1, B2M, B3GALT4, B3GALT9, B3GNT2, B3GNT5, BAG2, BAG5, BAIAP2L1, BAIAP2L2, BAIAP3, BARD1, BARX2, BAZ1B, BAZ2A, BBS10, BCAR1, BCCIP, BCL2L1, BCL2L14, BCL2L2, BCL3, BCL9L, BCLAF1, BCS1L, BDKRB1, BDKRB2, BEND3, BFSP1, BHLHE40, BHLHE41, BICD2, BKGD, BLCAP, BLM, BLMH, BLTP1, BLTP2, BLTP3A, BLVRB, BMS1, BNIP3L, BOD1L1, BOP1, BORCS6, BPNT1, BRAP, BRCA1, BRCA2, BRCC3, BRD3, BRD3OS, BRI3, BRIP1, BRIX1, BRMS1, BSCL2, BTAF1, BTN2A1, BYSL, BZW1, BZW2, C11orf58, C11orf86, C12orf43, C12orf75, C17orf67, C17orf75, C18orf54, C19orf33, C1QL1, C1orf210, C22orf39, C2CD3, C4BPB, C6orf141, C8orf58, C8orf82, C9orf78, CA12, CACNA1I, CACNA2D3, CACYBP, CAD, CALD1, CALM3, CALML4, CAMK2D, CAMK2G, CAMK2N1, CAPG, CAPN10, CAPN15, CAPN2, CAPN5, CAPN8, CAPRIN1, CAPS, CARS2, CASP2, CASP8AP2, CAT, CBFA2T2, CBFB, CBLC, CBX1, CBX4, CBX5, CBY1, CC2D1A, CCAR2, CCDC112, CCDC120, CCDC138, CCDC18, CCDC183, CCDC186, CCDC24, CCDC68, CCDC86, CCDC88B, CCL20, CCND1, CCNDBP1, CCNE2, CCNG2, CCR9, CCT2, CCT3, CCT5, CCT6A, CCT7, CCT8, CD59, CD82, CD9, CD99, CDA, CDADC1, CDC123, CDC16, CDC23, CDC25A, CDC42BPG, CDC42EP5, CDC45, CDC6, CDC7, CDCA5, CDCA7, CDCA7L, CDCA8, CDCP1, CDHR5, CDIN1, CDK18, CDK2, CDK4, CDK5RAP1, CDK5RAP2, CDK6, CDK8, CDR2L, CDX1, CEACAM1, CEBPG, CELF2, CELSR2, CENPF, CENPM, CENPO, CEP15, CEP162, CEP192, CEP295, CEP295NL, CEP41, CEP78, CEP83, CEP85, CES4A, CFAP97, CFTR, CGAS, CGN, CGNL1, CHAC1, CHAC2, CHAF1A, CHAF1B, CHAMP1, CHCHD4, CHD4, CHD7, CHD8, CHEK2, CHID1, CHKB, CHMP3, CHMP4B, CHMP5, CHORDC1, CHPF, CHST3, CHST6, CIB1, CIB2, CIP2A, CKAP2L, CLASP2, CLCC1, CLCN2, CLCN6, CLDN15, CLDN2, CLIC1, CLIC3, CLIP2, CLIP4, CLK1, CLMN, CLN6, CLP1, CLPB, CLRN3, CLSPN, CLTB, CLUH, CLYBL, CMAS, CMBL, CMC1, CMSS1, CMTR2, CNDP2, CNNM4, CNOT10, CNP, CNTLN, CNTNAP2, CNTRL, COA7, COG2, COL17A1, COL5A3, COL6A1, COL7A1, COMMD8, COPB1, COPRS, COPS6, COPS8, COQ2, COQ8A, COX11, COX19, COX7A2, COXFA4L3, CPSF2, CPSF3, CPSF6, CPSF7, CRABP2, CRACD, CRAT, CRB3, CREG2, CRIP1, CRNKL1, CRYBG2, CRYL1, CRYZ, CRYZL1, CSE1L, CSF2, CST3, CSTB, CSTF2T, CSTF3, CTC1, CTCF, CTNNBIP1, CTNNBL1, CTPS1, CTR9, CTSD, CTSZ, CUL1, CWC27, CWF19L1, CXADR, CXXC1, CXXC5, CYB561, CYB5D2, CYB5R3, CYCS, CYP2C18, CYP2U1, CYP3A5, CYP4F12, CYP4F3, DAAM1, DAP3, DARS2, DBI, DBN1, DBR1, DCAF1, DCAF16, DCAF8, DCLRE1B, DCPS, DCTN2, DCTPP1, DDA1, DDAH2, DDB1, DDIAS, DDIT3, DDR1, DDT, DDX1, DDX10, DDX18, DDX19A, DDX20, DDX21, DDX24, DDX27, DDX31, DDX39B, DDX42, DDX46, DDX51, DDX52, DDX56, DENND1A, DENND3, DENR, DFFA, DGAT1, DGKA, DGKD, DGKQ, DGLUCY, DHFR, DHFR2, DHODH, DHX29, DHX30, DHX33, DHX34, DHX35, DHX36, DHX37, DHX57, DHX9, DIAPH3, DIMT1, DIP2B, DIS3L2, DISP2, DKC1, DKK4, DLAT, DNA2, DNAAF10, DNAAF5, DNAI4, DNAJA3, DNAJC10, DNAJC11, DNAJC22, DNAJC5, DNAJC8, DNAJC9, DNASE1, DNM2, DNMT1, DNTTIP2, DOHH, DOK4, DONSON, DOT1L, DPAGT1, DPH2, DPM2, DPM3, DPP8, DPYSL2, DQX1, DRAM2, DROSHA, DSC3, DSCC1, DSN1, DTD2, DTL, DTWD1, DUS3L, DUSP1, DUSP8, DUT, DVL1, DYNC2I1, DYNLL2, E2F1, E2F4, E4F1, EBAG9, EBNA1BP2, ECE1, ECHDC2, EDN2, EEF1E1, EFCAB7, EFEMP2, EFHD2, EFNA2, EFNB1, EFTUD2, EGFL7, EHBP1L1, EHMT2, EI24, EIF1AX, EIF2AK2, EIF2B1, EIF2B3, EIF2B4, EIF2S1, EIF3A, EIF3B, EIF4A2, EIF4G1, EIF5A, EIF5B, ELAC1, ELAC2, ELAVL1, ELF4, ELK3, ELL2, ELMO3, ELP1, ELP2, ELP3, ENAH, ENC1, ENOX2, ENTPD2, ENTPD8, ENY2, EOLA1, EP400, EPAS1, EPCAM, EPHA4, EPHB2, EPM2A, EPN1, EPN2, EPS8L1, EPS8L2, ERAL1, ERCC5, ERCC6L, ERG28, ERI3, ERLN, ERMAP, ERRFI1, ESCO2, ESF1, ESPN, ESYT1, ESYT2, ETF1, ETFA, ETHE1, ETS1, EVX1, EWSR1, EXD3, EXO1, EXOSC2, EXOSC8, EXOSC9, FABP5, FADS2, FADS6, FAF1, FAM107B, FAM110C, FAM111B, FAM114A1, FAM177B, FAM193B, FAM216A, FAM217B, FAM219B, FAM25A, FAM32A, FAM3A, FAM3B, FAM3D, FAM81A, FAM89A, FANCA, FANCB, FANCC, FANCD2, FANCG, FANCI, FANK1, FAR1, FARSA, FARSB, FASTKD2, FASTKD4, FBRS, FBXL4, FBXO2, FBXO21, FBXO30, FBXW5, FBXW9, FCGRT, FCHSD1, FDFT1, FDPS, FEM1A, FEN1, FGF11, FGFR2, FGFR3, FGL2, FHL2, FIBCD1, FIGNL1, FIP1L1, FKBP2, FKBP4, FKBP5, FKBP8, FKTN, FLAD1, FLNB, FLOT1, FLOT2, FMO5, FOSL1, FOXA2, FOXO1, FOXO3, FOXRED2, FRMD1, FRMD4B, FTH1, FTO, FTSJ3, FUBP1, FUCA1, FUOM, FUS, FUT9, FXYD3, FYN, FZD3, FZD6, G0S2, G3BP1, G6PC3, GAA, GAB1, GADD45A, GAL3ST1, GALE, GALNS, GALNT1, GAR1, GART, GATAD1, GBP3, GCA, GCFC2, GCHFR, GCN1, GCOM1, GCSH, GDE1, GDF11, GDPD2, GDPD3, GEM, GEMIN4, GEMIN5, GEN1, GFER, GFM1, GGA2, GGNBP2, GGT7, GIGYF2, GINS1, GINS2, GINS3, GINS4, GIPC1, GIPR, GJB3, GJB4, GLRX, GLUD1, GLUL, GMNN, GMPS, GNA13, GNAS, GNB1, GNB2, GNE, GNG5, GNL3, GNL3L, GNPDA1, GNPDA2, GNPNAT1, GOLGA6L9, GOLGA7B, GOLT1A, GOT2, GPA33, GPAM, GPATCH2, GPATCH4, GPBP1, GPR108, GPR35, GPRIN2, GPRIN3, GPT, GPX3, GRAMD4, GREM1, GRK2, GRK5, GRTP1, GRWD1, GSDMD, GSN, GSPT1, GTF2E2, GTF2H3, GTF3C1, GTF3C4, GTPBP2, GUCA2A, GUCD1, GUK1, GYS1, GZF1, H2AC6, H2AJ, H2BC4, H2BC8, H3C6, HACD3, HAT1, HAUS2, HAUS6, HAUS7, HBEGF, HCFC1R1, HCN3, HDAC11, HEATR1, HEATR3, HEBP1, HEBP2, HECTD4, HELLS, HEMK2, HERC1, HERC2, HERC4, HERPUD1, HEXB, HFE, HGH1, HIF1AN, HILPDA, HIP1, HIRA, HIVEP3, HK2, HLA-C, HLA-G, HLTF, HMG20B, HMGB1, HMGB3, HMGCR, HMGCS1, HMGN2, HMOX1, HNRNPA1L2, HNRNPA3, HNRNPAB, HNRNPF, HNRNPH1, HNRNPK, HNRNPM, HNRNPR, HNRNPU, HOMER1, HOOK2, HPCAL1, HPF1, HPRT1, HS6ST2, HSD17B10, HSD17B7, HSP90AA1, HSP90AB1, HSPA4, HSPA4L, HSPA8, HSPA9, HSPD1, HSPE1, HSPG2, HSPH1, IARS1, ICE1, ID1, IDE, IDH2, IDI1, IFFO2, IFI16, IFI27L2, IFITM3, IFNGR2, IFNLR1, IFRD1, IFRD2, IFT172, IFT22, IFT38, IFT54, IFT56, IFT74, IGBP1, IGFBP2, IGFBP3, IGFBP4, IGSF3, IGSF8, IGSF9, IL10RB, IL18BP, IL1R2, IL22RA1, ILF3, IMMT, IMPACT, ING3, ING5, INKA2, INO80, INO80C, INPP5A, INSC, INSIG1, INSIG2, INTS13, INTS14, INTS2, INTS7, IPO11, IPO4, IPO5, IPO7, IPO9, IRAK1BP1, IRAK2, IRF7, ITCH, ITGA3, ITGA5, ITGB1, ITGB1BP1, ITGB4, ITM2C, ITPA, ITPKC, ITPR3, ITPRID2, IVD, IZUMO4, JADE2, JMY, JPH1, JPT2, JUNB, JUND, KANK2, KANK3, KANSL1, KANSL3, KARS1, KAT6A, KAT7, KATNB1, KCMF1, KCNE3, KCNG1, KCNH2, KCNK1, KCNK5, KCNK6, KCP, KCTD18, KCTD5, KDM1A, KDM4B, KDM7A, KDSR, KHDC1, KHDRBS3, KHSRP, KIAA0825, KIAA1143, KIAA1191, KIAA1549L, KIAA1586, KIAA2013, KICS2, KIF11, KIF12, KIF15, KIF24, KIF3A, KIFAP3, KIFC2, KISS1, KITLG, KLC4, KLF10, KLF2, KLF6, KLF7, KLF9, KLHL17, KLHL21, KLHL23, KLK1, KLK11, KLK13, KMT5C, KNL1, KNOP1, KNTC1, KPNB1, KRT13, KRT15, KRT6B, KSR1, L1CAM, L3MBTL2, LAMA1, LAMB3, LAMTOR5, LANCL1, LANCL3, LAP3, LAPTM4B, LARP1, LARS1, LARS2, LAS1L, LCLAT1, LDHD, LDLR, LDLRAD3, LEAP2, LEMD1, LENG8, LGALS1, LGALS3, LGR5, LIMK1, LIN52, LLGL2, LMAN2, LMBRD1, LMNB1, LMNB2, LMNTD2, LMTK1, LMTK3, LOXL4, LPCAT1, LPCAT4, LPIN1, LPIN3, LRCH4, LRP1, LRP4, LRP5, LRPPRC, LRRC20, LRRC58, LRRC75A, LRRC75B, LRRC8A, LRRN1, LRWD1, LSAMP, LSG1, LSM6, LSMEM1, LSS, LTBP3, LTBP4, LTV1, LY6D, LY6E, LYAR, LYRM7, LYSMD3, LYST, M6PR, MACROH2A2, MAD1L1, MAFF, MAFK, MAGOHB, MAK16, MAL2, MAMDC4, MAN2B1, MAN2C1, MAP2, MAP2K2, MAP3K4, MAP3K8, MAPK3, MAPK6, MAPK8IP3, MAPKAPK3, MAPRE1, MAPRE3, MARS1, MARS2, MBD5, MBLAC2, MBOAT2, MBTPS1, MCCC2, MCFD2, MCM10, MCM2, MCM3, MCM4, MCM5, MCM6, MCM7, MCM8, MCMBP, MCOLN2, MCU, MDC1, MDN1, ME2, MEA1, MEAF6, MEAK7, MECOM, MED22, MED24, MEF2D, METTL1, METTL13, METTL16, METTL2A, METTL2B, METTL8, MEX3A, MFGE8, MFHAS1, MFNG, MFSD1, MFSD2B, MGA, MGLL, MGME1, MGST3, MIA3, MIDEAS, MIGA2, MIMS2, MINDY1, MINDY2, MINK1, MIPEP, MISP, MKI67, MKNK2, MLH3, MLX, MLXIPL, MMAB, MMP24OS, MMP28, MMP7, MMS22L, MNMIP1, MNS1, MOB1B, MOGAT3, MPV17, MPV17L, MRE11, MRM1, MRM2, MRM3, MROH7, MRPL15, MRPL16, MRPL19, MRPL2, MRPL24, MRPL3, MRPL47, MRPS12, MRPS16, MRPS17, MRPS2, MRPS23, MRPS6, MRPS7, MRPS9, MRS2, MRTO4, MSANTD4, MSH2, MSH6, MSLN, MSMO1, MSS51, MST1, MT-ATP8, MT-ND1, MT-ND2, MT2A, MTAP, MTBP, MTCH1, MTCH2, MTCL1, MTHFD1, MTHFD1L, MTNAP1, MTOR, MTR, MUC17, MVD, MXD1, MXI1, MYADM, MYBBP1A, MYBL1, MYBL2, MYCBP2, MYDGF, MYEF2, MYEOV, MYH10, MYL12B, MYL6, MYLK, MYO15B, MYO18A, MYO19, MYO1A, MYZAP, NAA15, NAA50, NAB1, NAE1, NAF1, NAGS, NARS1, NASP, NAT10, NBPF9, NCAPD3, NCAPG2, NCBP1, NCK1, NCOR2, NCR3LG1, NCS1, NDC1, NDNF, NDRG1, NDST1, NDUFA9, NDUFAF2, NDUFAF6, NEIL1, NEK1, NEK4, NEK6, NELL2, NEMP1, NEURL3, NEXN, NFATC3, NFATC4, NFIA, NFIC, NFKBIA, NFKBIZ, NGEF, NHERF1, NHERF4, NHP2, NHSL3, NIBAN2, NIP7, NKD2, NLN, NLRX1, NME1, NME7, NMRK1, NOC2L, NOC3L, NOC4L, NOL10, NOL11, NOL3, NOL6, NOL8, NOLC1, NOM1, NOP14, NOP16, NOP2, NOP56, NOP58, NOP9, NOXA1, NPAT, NPIPB5, NR2C2AP, NR2F6, NRGN, NSD1, NSD2, NSDHL, NSL1, NSMAF, NSUN2, NT5DC2, NT5E, NTAN1, NTMT1, NTRK2, NUBPL, NUCLEOLIN, NUDC, NUDT1, NUDT14, NUDT21, NUDT3, NUDT5, NUFIP1, NUP107, NUP133, NUP153, NUP155, NUP160, NUP188, NUP205, NUP210, NUP214, NUP42, NUP43, NUP54, NUP62CL, NUP85, NUP88, NUP93, NUP98, OAF, OAS1, ODC1, OGFOD1, OGFR, OGG1, OIP5, OPN3, OPTN, ORAI3, ORC5, OSBP2, OSBPL2, OSBPL7, OSTC, OSTF1, OTOP3, OVOL1, OXCT1, P2RY2, P3H2, P4HA1, P4HA2, PA2G4, PABPC4, PADI1, PAICS, PAK1IP1, PAK4, PAK6, PALD1, PAM, PANK2, PAPOLG, PAQR3, PAQR5, PARD3, PARD6A, PARG, PARN, PARP1, PAX8, PAXBP1, PC, PCBD1, PCBP3, PCED1B, PCGF6, PCID2, PCNA, PCNX1, PCNX2, PCP4L1, PCSK4, PCSK9, PCYOX1L, PDAP1, PDCD11, PDCD2L, PDE4C, PDGFB, PDHA1, PDIA2, PDK1, PDLIM4, PDPR, PDRG1, PDS5B, PDXP, PDZK1, PEAR1, PEDS1, PELP1, PERP, PES1, PEX1, PEX5, PFAS, PFDN6, PFKL, PFKM, PGAM5, PGK1, PGM1, PGM2, PGPEP1, PHB1, PHF20, PHF8, PHGR1, PHPT1, PHTF1, PHYH, PHYKPL, PICALM, PIGM, PIGU, PIGW, PIK3C2B, PIK3R4, PIM1, PIM3, PINK1, PINX1, PIP4P1, PITPNC1, PITPNM1, PITPNM3, PITX1, PKIB, PKP3, PLA2G6, PLA2R1, PLAC8, PLAT, PLCB3, PLCD3, PLCXD1, PLEC, PLEK2, PLEKHA7, PLEKHG2, PLEKHG3, PLEKHG6, PLEKHH1, PLEKHH3, PLEKHN1, PLK4, PLLP, PLOD1, PLP2, PLPP1, PLPP3, PLRG1, PLS1, PLXNA3, PM20D2, PMM1, PMP22, PMPCA, PMS1, PNCK, PNKD, PNMA1, PNO1, PNPLA8, PNPO, PNPT1, PNRC1, PODXL, POFUT1, POFUT2, POGK, POGLUT1, POLA1, POLA2, POLD2, POLD3, POLD4, POLDIP2, POLE, POLE3, POLQ, POLR1A, POLR1B, POLR1C, POLR1F, POLR1G, POLR2B, POLR2D, POLR2G, POLR3A, POLR3B, POLR3C, POLR3E, POLR3F, POLR3H, POLR3K, POM121C, POP1, PPARA, PPARD, PPARG, PPAT, PPIL1, PPM1G, PPP1R13L, PPP1R14D, PPP1R15B, PPP1R16A, PPP1R8, PPP2CB, PPP3CC, PPRC1, PPT1, PPWD1, PRAP1, PRDX5, PRDX6, PRKAB2, PRKAG2, PRKAR1B, PRKCA, PRKCD, PRKCZ, PRKDC, PRMT2, PRMT3, PRMT5, PRMT6, PRMT7, PRORP, PROS1, PRPF19, PRPF31, PRPF4, PRPF6, PRPF8, PRPS1, PRR13, PRR15L, PRRG2, PRSS12, PRSS3, PRSS8, PRXL2A, PSAPL1, PSD3, PSD4, PSIP1, PSMA5, PSMB2, PSMC3, PSMC3IP, PSMC5, PSMD2, PSME3, PSME4, PSMF1, PSMG1, PSORS1C1, PSPC1, PTCD1, PTGES3, PTGFRN, PTK6, PTOV1, PTPN3, PTPRF, PTPRG, PTTG1IP, PUF60, PUM1, PUM3, PUS1, PUS7, PUS7L, PXK, PXN, PYCARD, PYCR2, PYCR3, QNG1, QPRT, QSER1, QSOX1, QSOX2, QTRT2, R3HCC1, R3HDM1, RAB23, RAB24, RAB29, RAB36, RAB37, RAB3B, RAB43, RAB4B, RAB6B, RAB9A, RABAC1, RABL3, RAC2, RAD18, RAD51, RAD54L2, RAD9A, RAE1, RALB, RALGDS, RAN, RANBP1, RANBP2, RAPGEFL1, RASA4, RASAL1, RASGEF1B, RASSF4, RASSF7, RAVER1, RB1, RBBP4, RBBP5, RBBP7, RBBP8, RBBP8NL, RBCK1, RBFA, RBKS, RBL1, RBM12, RBM19, RBM25, RBM26, RBM27, RBM28, RBM8A, RBSN, RCBTB1, RCC2, RECQL, REG4, REN, RESF1, REV3L, REXO4, RFC1, RFC2, RFC3, RFC4, RFC5, RFNG, RFT1, RFWD3, RGL3, RGP1, RGS11, RGS2, RGS9, RHBDF1, RHOB, RHOC, RHOD, RHOF, RIF1, RIMKLB, RIMS3, RIOK3, RIOX1, RIOX2, RIPK4, RMI2, RNASE1, RNASE4, RNASEH1, RNASEH2A, RNASEH2B, RNF115, RNF144B, RNF181, RNF186, RNF19B, RNF20, RNF208, RNF7, RNPS1, RORC, RPA1, RPA2, RPAP3, RPE, RPF2, RPGRIP1L, RPIA, RPL7L1, RPP30, RPP40, RPRD1B, RPRD2, RRAS, RRM1, RRN3, RRP12, RRP15, RRP1B, RRP7A, RRP9, RRS1, RTL6, RTN2, RTN4IP1, RTN4R, RUVBL1, RUVBL2, RYBP, S100A10, S100A14, S100A16, S100A4, S100A6, SACK1E, SACS, SAE1, SAFB, SAMD13, SAMHD1, SART1, SART3, SAT1, SAXO6, SBNO2, SC5D, SCD, SCEL, SCFD2, SCLY, SCN5A, SCO1, SCPEP1, SDAD1, SDC3, SDCBP2, SDF4, SDHAF3, SEC13, SEC14L2, SEC23IP, SEH1L, SELENOK, SELENOM, SELENOS, SEMA3B, SEMA3C, SEMA4B, SEMA4G, SEPSECS, SERBP1, SERINC1, SERINC2, SERPINB1, SERPINB6, SERPINB9, SERTAD3, SET, SETD7, SF1, SF3A1, SF3A3, SF3B3, SFMBT1, SFMBT2, SFPQ, SFXN3, SFXN4, SGTB, SH2D3A, SH3BP2, SH3GL1, SH3PXD2A, SH3TC1, SHB, SHC1, SHMT1, SHPRH, SHTN1, SIAE, SIAH2, SIGMAR1, SIPA1L1, SIRAL2, SIRT1, SIRT2, SIRT6, SIRT7, SKA1, SKA3, SKIC3, SKIC8, SKP2, SLBP, SLC12A2, SLC16A10, SLC16A3, SLC17A4, SLC18B1, SLC1A4, SLC25A1, SLC25A12, SLC25A19, SLC25A23, SLC25A25, SLC25A43, SLC26A6, SLC2A1, SLC30A6, SLC35A3, SLC35E4, SLC36A4, SLC38A7, SLC39A4, SLC39A5, SLC39A6, SLC39A8, SLC41A1, SLC43A2, SLC44A1, SLC44A5, SLC45A3, SLC46A1, SLC4A7, SLC50A1, SLC51A, SLC5A6, SLC67A1, SLC6A8, SLC75A1, SLC7A1, SLC7A2, SLC9A1, SLC9A2, SLCO2B1, SLF2, SLFN13, SLMAP, SLPI, SMAD6, SMARCA5, SMARCAD1, SMARCC1, SMARCE1, SMC1A, SMC3, SMC4, SMIM10L2A, SMIM22, SMIM24, SMIM5, SMIM8, SMO, SMOC1, SMOX, SMPD3, SMU1, SNAPC3, SNAPC5, SNCG, SNF8, SNRK, SNRNP200, SNRNP40, SNRPB, SNRPC, SNRPD1, SNX3, SNX33, SNX9, SOD2, SORL1, SOWAHA, SOX13, SOX7, SP4, SP6, SPAG4, SPAG7, SPATA20, SPC25, SPDL1, SPG21, SPINT2, SPIRE2, SPNS1, SPPL2B, SPRTN, SPTLC3, SQLE, SRD5A3, SREBF1, SREBF2, SRFBP1, SRM, SRMS, SRPRB, SRSF1, SRSF2, SRSF3, SRSF6, SRSF7, SSB, SSH3, SSPN, SSR2, SSRP1, SSUH2, ST14, ST3GAL4, ST6GAL1, ST6GALNAC6, ST8SIA6, STARD3NL, STARD4, STARD7, STEAP3, STIP1, STK11IP, STK33, STMN1, STN1, STOM, STOML2, STPG1, STRAP, STX10, STXBP2, STYK1, SULT1A1, SULT2B1, SUN1, SUN2, SUPT16H, SUPT6H, SUPV3L1, SURF6, SUV39H2, SVIP, SYNCRIP, SYNE1, SYNGR3, SYT17, SYT7, SYT8, SYTL5, TACC1, TAF1, TAF15, TAF1A, TAF3, TAF9B, TAP2, TARS2, TASOR2, TBC1D10A, TBC1D16, TBC1D22A, TBC1D31, TBC1D7, TBC1D8, TBCD, TBCE, TCERG1, TCF19, TCHP, TCIRG1, TCN1, TCOF1, TCP1, TDG, TEAD2, TECPR1, TEF, TELO2, TERF2, TESK1, TEX10, TEX2, TEX261, TEX30, TFAM, TFB2M, TFDP1, TFF1, TFF2, TFF3, TFG, TFIP11, TGFA, TGFBR3, TGFBRAP1, TGS1, THADA, THBS2, THBS3, THNSL1, THOC1, THOC7, THRAP3, THSD8, TIAM1, TIMCC, TIMELESS, TIMM21, TIMM22, TIMM23, TIMM50, TIMM8A, TIMMDC1, TINAGL1, TIPARP, TIPIN, TJAP1, TJP3, TK1, TLDC2, TLE5, TMBIM1, TMC4, TMC7, TMED6, TMED8, TMEM109, TMEM120A, TMEM125, TMEM131L, TMEM132A, TMEM134, TMEM135, TMEM138, TMEM139, TMEM147, TMEM161A, TMEM176A, TMEM176B, TMEM177, TMEM184A, TMEM192, TMEM198, TMEM209, TMEM218, TMEM219, TMEM231, TMEM234, TMEM237, TMEM256, TMEM259, TMEM265, TMEM267, TMEM268, TMEM35B, TMEM54, TMEM59, TMEM61, TMEM63B, TMEM67, TMEM74B, TMEM82, TMEM94, TMPO, TMPPE, TMPRSS4, TMSB10, TMUB2, TMX2, TMX3, TNF, TNFRSF10D, TNFRSF14, TNFSF9, TNIP1, TNIP2, TNK2, TNS2, TOMM34, TOMM40, TOMM5, TOP2B, TOP3A, TOPBP1, TOR1AIP1, TOX4, TP53, TP53I3, TPCN1, TPP2, TPPP, TRA2B, TRADD, TRAF4, TRAK1, TRAPPC14, TRAPPC5, TRAPPC6B, TREX2, TRIB3, TRIM10, TRIM15, TRIM24, TRIM28, TRIM29, TRIM32, TRIM40, TRIM44, TRIO, TRIP10, TRIT1, TRMO, TRMT10C, TRMT5, TRNT1, TRPM7, TRPT1, TRPV3, TRUB1, TSC22D1, TSC22D2, TSC22D3, TSC22D4, TSEN15, TSEN2, TSFM, TSG101, TSLIG3A, TSLIG3B, TSN, TSPAN3, TSPAN8, TSPO, TSPYL1, TSPYL2, TSR1, TSR2, TSTD1, TTC1, TTC4, TTC9, TTF2, TTI1, TTL, TTLL12, TTLL6, TUBA1A, TUBA1B, TUBA1C, TUBB, TUBD1, TUBG2, TUBGCP3, TUBGCP4, TUBGCP5, TWNK, TXLNA, TXNDC17, TXNIP, TXNRD2, TYMS, U2SURP, UBAC2, UBAP1, UBAP2, UBAP2L, UBASH3B, UBC, UBE2D4, UBE2H, UBE2L6, UBIAD1, UBL7, UBR7, UBTF, UBXN6, UCHL5, UCK2, UCP2, UHRF1, UMPS, UNC13D, UNC5B, UNG, UPP1, URB1, URB2, UROS, USB1, USF1, USH1G, USP1, USP13, USP14, USP37, USP5, UTP20, UTP25, UTP3, UTP4, UTP6, VAC14, VAMP2, VAMP5, VAMP8, VAPA, VARS1, VASP, VEGFA, VEZT, VIL1, VILL, VIRMA, VMP1, VPS28, VPS33A, VRK1, VSIG2, VWA7, WASHC5, WASL, WBP11, WDCP, WDHD1, WDR13, WDR19, WDR3, WDR35, WDR36, WDR4, WDR41, WDR43, WDR45, WDR45B, WDR46, WDR5, WDR7, WDR70, WDR74, WDR75, WDR76, WDR77, WDR81, WDR82, WNT2B, WNT7A, WRAP53, WRN, WSB2, XPNPEP3, XPO1, XPO4, XPO5, XPO6, XPO7, XPOT, XRCC1, XRCC2, XRCC3, XRCC5, XRCC6, XRN2, XYLB, YBX3, YIPF2, YLPM1, YPEL2, YPEL3, YPEL5, YTHDF1, YTHDF2, YY1AP1, ZBED3, ZBTB17, ZBTB22, ZBTB33, ZBTB34, ZBTB35, ZBTB39, ZBTB43, ZBTB44, ZBTB49, ZBTB5, ZBTB7A, ZBTB7B, ZBTB9, ZC3H13, ZC3H14, ZC3H18, ZC3H7B, ZDHHC13, ZDHHC23, ZFAND2A, ZFAND3, ZFP36, ZFP36L1, ZGRF1, ZKSCAN8, ZMPSTE24, ZMYM4, ZMYND11, ZNF124, ZNF142, ZNF146, ZNF160, ZNF17, ZNF181, ZNF185, ZNF19, ZNF202, ZNF226, ZNF275, ZNF280C, ZNF331, ZNF343, ZNF354C, ZNF358, ZNF37A, ZNF444, ZNF48, ZNF487, ZNF488, ZNF525, ZNF528, ZNF544, ZNF566, ZNF576, ZNF587B, ZNF595, ZNF664, ZNF700, ZNF737, ZNF74, ZNF740, ZNF761, ZNF77, ZNF770, ZNF821, ZNF823, ZNG1A, ZNG1B, ZNHIT1, ZNHIT6, ZSWIM1, ZSWIM8, ZSWIM9, ZW10, ZWILCH, ZWINT
Column: 41598_2020_80240_MOESM3_ESM.xlsx-TA_all-HGNC
Caption: deconvolution has been used to infer cell-type-specific expression quantitative trait loci from bulk RNA-seq data**2**  Supplementary Information

Genes (198): ABCB10, ABHD5, ACAA2, ACADM, ACADVL, ADI1, AKIRIN2, ALOX15B, AMD1, APBB2, AQR, ARHGAP19, ARHGEF37, ASB13, ATP1A1, BDH1, BFSP1, C10orf143, C11orf98, C1GALT1C1, CALCOCO1, CCDC170, CCT5, CD109, CDIN1, CEBPZOS, CENPT, CES4A, CNDP2, COG2, CRABP2, CREG2, CUL1, CYCS, DDO, DDOST, DDX1, DEF8, DNAJA1, DNAJC24, DPP8, DSG3, DUSP10, EBNA1BP2, EDN1, EIF2B3, EMC10, FAM25A, FBXL4, FBXO30, FKBP4, GALC, GALNS, GAPDH, GFM1, GJB3, GLRX2, GNAI2, GNPTG, GSE1, GZF1, H1-0, H2BC21, H2BC4, H2BC8, HEXA, HILPDA, HK2, HNRNPAB, HNRNPH3, HSPA8, HTATSF1, IARS1, IDH2, IDH3A, IFI16, IGFBP2, IGFBP4, IL33, INTS14, ITGA5, ITGA7, ITGB4, ITGB7, ITPA, KDM5C, KLHL42, LAMB2, LAP3, LEMD1, LGALS1, LPIN3, LTV1, LXN, MACF1, MAN2B1, MCM3AP, MFGE8, MFN1, MFSD1, MMP7, MPHOSPH6, MRPS16, MRS2, NAE1, NARS1, NDUFA8, NFIL3, NIPA2, NIPAL1, NIPSNAP1, NPC2, NRCAM, NSUN2, NTRK2, OLFM4, OMA1, ORC5, OSBPL10, PAPOLA, PBXIP1, PCSK9, PDHA1, PDSS1, PGBD2, PITHD1, PLA2G15, PLA2G2A, PLEKHG5, PLOD1, PLRG1, PPP1R13L, PPP1R8, PRKAR2A, PRR5L, PRSS21, PSMB8, PSMD7, PSME2, PSME3, PTGR3, PTPRB, PYCR3, PYGL, RAB26, RAI14, RASA2, RBBP8, RBM12, RFK, RIOX2, RNF24, RPAP3, SCEL, SETD7, SH3BGRL, SHB, SHQ1, SLC29A4, SLC2A1, SLF2, SMC6, SMU1, SPATA20, SPR, SSB, STARD7, STC1, STIM2, STK11IP, STRAP, SUMF1, SYT8, TAF1A, TBCE, THAP5, THOC7, TIMM44, TMEM198, TMEM267, TMPPE, TMX2, TRIQK, TRPM7, TSPAN12, TXNIP, UBTF, UMPS, UNC13D, VPS51, VSTM5, WDR45B, ZBED5, ZBTB49, ZC3H14, ZCCHC4, ZNF302, ZNF41
Column: 41598_2020_80240_MOESM3_ESM.xlsx-Tuft_all-Ensembl_ID
Caption: deconvolution has been used to infer cell-type-specific expression quantitative trait loci from bulk RNA-seq data**2**  Supplementary Information

Genes (203): ABCB10, ABHD5, ACAA2, ACADM, ACADVL, ADI1, AKIRIN2, ALOX15B, AMD1, APBB2, AQR, ARHGAP19, ARHGEF37, ASB13, ATP1A1, BDH1, BFSP1, C10orf143, C11orf98, C1GALT1C1, CALCOCO1, CCDC170, CCT5, CD109, CDIN1, CEBPZOS, CENPT, CES4A, CNDP2, COG2, CRABP2, CREG2, CUL1, CYCS, DDO, DDOST, DDX1, DEF8, DNAJA1, DNAJC24, DPP8, DSG3, DUSP10, EBNA1BP2, EDN1, EIF2B3, EMC10, FAM25A, FBXL4, FBXO30, FKBP4, GALC, GALNS, GAPDH, GFM1, GJB3, GLRX2, GNAI2, GNPTG, GSE1, GZF1, H1-0, H2BC21, H2BC4, H2BC8, HEXA, HILPDA, HK2, HNRNPAB, HNRNPH3, HSPA8, HTATSF1, IARS1, IDH2, IDH3A, IFI16, IGFBP2, IGFBP4, IL33, INTS14, ITGA5, ITGA7, ITGB4, ITGB7, ITPA, KDM5C, KLHL42, LAMB2, LAP3, LEMD1, LGALS1, LPIN3, LTV1, LXN, MACF1, MAN2B1, MCM3AP, MFGE8, MFN1, MFSD1, MMP7, MPHOSPH6, MRPS16, MRS2, MT-ATP8, MT-CYB, MT-ND2, MT-ND3, NAE1, NARS1, NDUFA8, NFIL3, NIPA2, NIPAL1, NIPSNAP1, NPC2, NRCAM, NSUN2, NTRK2, OLFM4, OMA1, ORC5, OSBPL10, PAPOLA, PBXIP1, PCSK9, PDHA1, PDSS1, PGBD2, PITHD1, PLA2G15, PLA2G2A, PLEKHG5, PLOD1, PLRG1, PPP1R13L, PPP1R8, PRKAR2A, PRR5L, PRSS21, PSMB8, PSMD7, PSME2, PSME3, PTGR3, PTPRB, PYCR3, PYGL, RAB26, RAI14, RASA2, RBBP8, RBM12, RFK, RIOX2, RNF24, RPAP3, SCEL, SETD7, SH3BGRL, SHB, SHQ1, SLC29A4, SLC2A1, SLF2, SMC6, SMU1, SOD2, SPATA20, SPR, SSB, STARD7, STC1, STIM2, STK11IP, STRAP, SUMF1, SYT8, TAF1A, TBCE, THAP5, THOC7, TIMM44, TMEM198, TMEM267, TMPPE, TMX2, TRIQK, TRPM7, TSPAN12, TXNIP, UBTF, UMPS, UNC13D, VPS51, VSTM5, WDR45B, ZBED5, ZBTB49, ZC3H14, ZCCHC4, ZNF302, ZNF41
Column: 41598_2020_80240_MOESM3_ESM.xlsx-Tuft_all-HGNC
Caption: deconvolution has been used to infer cell-type-specific expression quantitative trait loci from bulk RNA-seq data**2**  Supplementary Information

Paper: PMC7801615 (part 3 of 3)
